Gene lists read by software from the paper's tables and supplementary files (Rummagene). Names were converted to human gene symbols, whatever the organism studied; row order is not kept.

Genes (11): ABTB2 CSMD2 DEPDC1B DHX37 ELOVL7 FHOD3 OSBPL3 PEX14 PSG2 TOX3 TSHZ2
Column: vbaf253_supplementary_data.pdf-1-Unnamed_5

Paper: PMC12576323
